Paper: PMC13393277
Source: Rummagene, which extracts columns of genes from supplementary tables. Genes are given as human symbols even where the study used another organism, and not in the table's order.

Column: ADVS-9999-e76655-s001.xlsx-Fig_4i-Unnamed_4; ADVS-13-e76655-s002.xlsx-Fig_4i-Unnamed_4
Genes (40): ABL1 ABL2 APAF1 BCL2 BCL2L11 BMF BMPR2 CREBBP DICER1 FOS FOXO3 GADD45B GADD45G HDAC4 IRS2 MAPK13 MDM2 MT-ATP6 MT-ATP8 MT-ND1 MT-ND2 MT-ND3 MT-ND4 MT-ND4L MT-ND5 MT-ND6 PDPK1 PIK3CA PIK3CB PIK3R1 PRKCE PTPN11 PTPN13 PTPRJ RIPK1 RPS6KA5 SIRT1 SLC7A1 TNFSF10 XIAP
